Source: Rummagene, which extracts columns of genes from supplementary tables. Genes are given as human symbols even where the study used another organism, and not in the table's order.

Genes (485): AADACL2 ABCA5 ABRAXAS1 ACTR8 ACVR2A ADAD1 ADH1C ADH5 ADSS2 AK9 ALKBH8 AMIGO2 ANGPTL3 ANKRD12 ANKRD36B ANKRD50 ANXA5 APCS APPBP2 ARG2 ARHGAP11B ARHGAP18 ARID4B ASCC3 ASNS ASPA ATAD1 ATAD2 ATF6 ATF7IP ATG13 ATG14 ATG5 ATP11B ATP2C1 B3GNT5 BBS10 BBS5 BCAP29 BCAT1 BIRC6 BKGD BORA BRCA2 BRIX1 BTBD10 BUD13 BZW1 C11orf96 C14orf39 C1GALT1 C3orf38 C4BPB C4orf51 C5orf34 C6orf58 C7orf25 C8orf48 C9 CABYR CAPRIN2 CASP8AP2 CC2D2B CCAR1 CCDC160 CCDC175 CCDC18 CCDC186 CCDC30 CCDC88A CCNA2 CCT2 CCT6A CCT8 CD46 CDC20B CDC7 CDK14 CDK4 CDKL3 CENPC CEP112 CEP135 CEP43 CEP70 CEP76 CEP83 CEP97 CFAP91 CFH CFHR4 CHEK2 CHPT1 CHUK CIMAP3 CKAP2 CLDN22 CLDN24 CLEC12B CLHC1 CLIP4 CLK1 CLPX CMTM6 CNTN6 COL21A1 CRBN CROT CRPPA CSE1L CSPP1 CTAGE15 CTAGE4 CTAGE6 CTAGE8 CTAGE9 CTNNAL1 CYP7B1 DAZ1 DAZ2 DAZ3 DAZ4 DCUN1D4 DCUN1D5 DDX4 DDX42 DDX43 DMXL1 DNAJC10 DNAJC28 DOCK7 DSC2 DYNC1I2 EDRF1 EIF4B ELAVL2 ELF1 ENPEP ENPP4 EQTN ERGIC2 ESCO2 ESD ETAA1 ETFDH EVI5 FAM13B FAM161A FAM169A FAM171B FAM3C FASTKD1 FBXO30 FBXO43 FBXW11 FBXW2 FH FKBP1A FLG2 FRMD3 FRS2 FSCB FTCDNL1 FYRD1 FYTTD1 GAB1 GCC2 GFM1 GIMAP2 GOLGA5 GPALPP1 GPCPD1 GRSF1 GTPBP8 HARS2 HBS1L HCLS1 HELQ HFM1 HMGCLL1 HMMR HNRNPA1 HNRNPA1L2 HNRNPA2B1 HNRNPA3 HNRNPD HOXA2 HRNR HSD17B13 HSPE1-MOB4 HTATSF1 IDH3A IFI44L IFNGR1 IFT80 IFT81 IFTAP IMMP1L IMPA1 INTS13 INTS6 IRAK4 IVNS1ABP KIAA0408 KIAA0586 KIAA1586 KIF11 KIF3A KIN KLHL2 KLHL28 KLHL5 KLHL7 KLHL8 KPNA5 KRT77 L1TD1 LARP7 LEO1 LEPROTL1 LIFR LIN54 LNPK LRCH1 LRRC19 LRRC34 LRRC70 LRRC72 MANEA MARCHF7 MATR3 MBD4 MBIP MCM8 MCMDC2 MDM2 MEGF9 MEIOC METAP2 METTL25 METTL4 MFN1 MIGA1 MINDY3 MKRN1 MNS1 MOB4 MRAP2 MRE11 MRPL1 MRPL3 MRPL47 MS4A2 MSTN MTF2 MTFR2 MTIF2 MTRF1 MTX3 MYEF2 MYNN MYO6 NAA35 NAPEPLD NBPF19 NBPF8 NCBP2L NCOA5 NDUFAF6 NEBL NEK1 NEXN NFATC3 NFXL1 NGLY1 NIFK NPIPA1 NSUN6 NUCLEOLIN NUP107 NUP35 NUP37 NUP50 NUP98 NXPH1 OBI1 ODF2L OLAH ORC4 OSBPL11 OSGEPL1 OSGIN2 OXSR1 PAICS PANK2 PANK3 PAPOLG PAPSS1 PARD6B PBLD PDC PDP1 PDSS2 PELI1 PEX6 PGM2 PGM2L1 PHF6 PHOSPHO2 PI4K2B PIBF1 PIK3R3 PJVK PKN2 PLAA POLN POT1 POU1F1 PP2D1 PPP1R12A PPP4R2 PRKAA2 PRORP PROS1 PRPF38B PTBP2 PTGR1 PTK2 PTPN12 PUM2 PUS7L QSER1 RAB11FIP2 RABGGTB RAD21L1 RAD23B RADX RANBP6 RAP1GDS1 RAPGEF6 RAVER2 RB1CC1 RBL1 RBM26 RBM34 RBMS2 RC3H2 RCN2 RESF1 RIPK2 RLIG1 RMI1 RNF19A RNF34 RPGR RPS6KB1 RUFY2 SACK1B SBSN SCLT1 SCP2 SENP6 SESTD1 SET SGO1 SHC4 SKAP2 SKIL SLC25A13 SLC25A36 SLC25A40 SLC25A46 SLC30A6 SLC35A3 SLC9C1 SLTM SMAD4 SMAP1 SMARCAD1 SMPDL3A SMU1 SNAP91 SNX13 SNX16 SOS2 SP3 SPAG16 SPART SPATS2L SPRED1 SREK1 ST3GAL6 STAM STEAP1 STK33 STXBP4 SYNCRIP SYT14 TASOR TATDN1 TBC1D7 TBK1 TDG TGDS THAP2 THAP5 THNSL1 THUMPD3 TIA1 TIFA TIGAR TIGD4 TIMMDC1 TINF2 TMEM144 TMEM165 TMEM68 TMPRSS11B TMPRSS11E TMX1 TNFAIP6 TNFSF11 TOPORS TPMT TRMO TRMT11 TSN TTK TUT4 UBLCP1 UGGT2 USP1 USP33 USP44 USP48 USP53 USP6NL UTP15 VPS37A WAPL XIAP XRCC2 XRN1 YIPF5 YIPF7 YTHDC2 ZBED11 ZBED5 ZBED8L ZBTB1 ZBTB41 ZC3H6 ZDBF2 ZHX1 ZNF254 ZNF280D ZNF292 ZNF326 ZNF345 ZNF418 ZNF429 ZNF530 ZNF540 ZNF546 ZNF571 ZNF573 ZNF586 ZNF587B ZNF607 ZNF654 ZNF66 ZNF708 ZNF724 ZNF726 ZNF770 ZNF776 ZNF780A ZNF780B ZNF790 ZNF829 ZNF850 ZNF875 ZNF91 ZPBP2 ZRANB1
Column: EMBR-21-e50095-s003.xlsx-Codon_Count-Unnamed_2
Caption: in transcript encoding codon of Phe (either UUU or UUC), as the list in **Dataset EV1**  Dataset EV1  Click here for additional data file

Genes (138): ABCA5 ACVR2A ADAD1 AMIGO2 ANGPTL3 ANXA5 APCS ARG2 ARHGAP11B ARHGAP18 ARID4B ASCC3 ASNS ASPA ATF6 ATP2C1 B3GNT5 BBS5 BCAP29 C14orf39 C1GALT1 C8orf48 C9 CABYR CAPRIN2 CCDC175 CCDC88A CCNA2 CDKL3 CHEK2 CHUK CIMAP3 CNTN6 CRBN CYP7B1 DAZ1 DAZ2 DAZ3 DAZ4 DDX4 DOCK7 DSC2 DYNC1I2 ELAVL2 ELF1 ENPEP EQTN ESCO2 EVI5 FAM169A FAM171B FAM3C FLG2 FRMD3 GAB1 GPCPD1 GRSF1 HCLS1 HFM1 HMGCLL1 HNRNPD HRNR HSD17B13 IFT80 IFT81 KLHL2 KRT77 LEO1 LRCH1 LRRC34 LRRC72 MARCHF7 MATR3 MCMDC2 MEGF9 MFN1 MRAP2 MSTN MYEF2 NEBL NEK1 NEXN NFATC3 NPIPA1 NUCLEOLIN NUP107 NXPH1 OSBPL11 PANK2 PAPSS1 PARD6B PBLD PDP1 PGM2L1 PHF6 PIK3R3 PLAA POT1 POU1F1 PPP4R2 RAD21L1 RAD23B RADX RB1CC1 RBL1 RIPK2 RMI1 RPS6KB1 SBSN SCLT1 SCP2 SHC4 SKIL SLC25A46 SLC9C1 SMAP1 SOS2 SP3 SPAG16 SPRED1 SYNCRIP SYT14 TMEM144 TNFSF11 TOPORS USP1 USP33 USP44 XRN1 YTHDC2 ZBTB1 ZDBF2 ZHX1 ZNF292 ZNF326 ZNF708 ZPBP2 ZRANB1
Column: EMBR-21-e50095-s003.xlsx-Gene_Term_description-The_description_of_high_TTT-biased_genes_in_nervous_system_and_brain_functions
Caption: in transcript encoding codon of Phe (either UUU or UUC), as the list in **Dataset EV1**  Dataset EV1  Click here for additional data file

Paper: PMC7403668
